Paper: PMC8096548
Source: Rummagene, which extracts columns of genes from supplementary tables. Genes are given as human symbols even where the study used another organism, and not in the table's order.

Column: ECAM2021-3495360.nxml--Gene_symbol
Caption: of NAFLD, so they were identified as the key targets of DNt treating NAFLD. **Table 2**  The key therapeutic targets of DNt in the treatment of NAFLDIL6MAPK8VEGFACASP3MYCAPPALBPPARGRELA
Genes (9): ALB, APP, CASP3, IL6, MAPK8, MYC, PPARG, RELA, VEGFA
